Paper: PMC12112488
Source: Rummagene, which extracts columns of genes from supplementary tables. Genes are given as human symbols even where the study used another organism, and not in the table's order.

Column: ijms-26-04904.nxml-Table_1-Gene_Name
Genes (6): ALS2, ATXN2, C9orf72, FUS, SOD1, TARDBP
